Paper: PMC9406157
Source: Rummagene, which extracts columns of genes from supplementary tables. Genes are given as human symbols even where the study used another organism, and not in the table's order.

Column: brainsci-12-01024.nxml--Group
Caption: samples from nine tinnitus and eight matched control subjects were included in this study. **Table 1**  Specifications of control (C1–C8) and tinnitus (T1–T9) tissue samplesC1C2C3C4C5C6C7C8T1T2T3T4T5T6T7T8T9
Genes (9): SLC25A5, C3, C7, C6, CD1A, CD4, C2, C4A, C5
